Source: Rummagene, which extracts columns of genes from supplementary tables. Genes are given as human symbols even where the study used another organism, and not in the table's order.

Genes (204): LRAT BTC COL13A1 GHSR NEIL1 ATP10A GRIK2 LYPD1 SLC6A2 RAB3C MMP2 NWD1 CACNB2 WRAP73 EDN3 TLX3 ELL2 APCDD1 TNS3 TMEM196 CCK VAT1L CADPS2 CTNND2 CPXM2 PRRT1 LRATD1 ADCY8 TNXB PACSIN1 WNT2 GULP1 HTR4 GALNTL6 AMOTL1 TMTC1 EFNB2 RIMS1 GFI1 ZNF879 COPS9 SALL3 PLCB4 RASEF ASCL2 SYT2 PNLDC1 SOX17 DNAJC6 DOK7 ZIK1 CGNL1 NKX6-2 GRIN2A ANKS1B MME IAH1 GFRA1 HAAO KCNK9 SP8 TRPC4 HS6ST3 ACTA1 TLX1 PLXDC2 TBC1D12 SLC6A11 NPAS3 PIEZO2 NHLH2 MYRIP SNAP91 SYT9 CORO2B KCNS3 MEGF10 GNAL FGF5 KCNN2 UNC80 GRIK1 OLFM1 PHOX2A HAS3 RALYL TPPP3 RNF39 EYA4 SLC35D2 IRF6 NR2F2 GALNT17 SPI1 DPYSL3 LDHD PHYHIPL C1orf115 F7 SLC30A10 PPP1R18 LIMCH1 SLC6A4 CELF4 IRAK3 CCN1 CDH8 INSC CCNA1 DSC3 ROBO1 EVC2 TMEM108 GSX1 FOXI2 GPT2 TLL1 MTARC2 NOX4 ASPG SPOCK3 EFEMP1 ZNF440 SHISA9 AADAT TACR1 NELL1 EMX1 ZBTB22 TRH SOX14 FAM184B PAK5 AMPH CADPS PRTG HLA-F CELSR1 FAT4 TENM4 PTPRG HIVEP3 CCDC8 DRD2 USP44 RSPO2 FREY1 PRKAR1B SFRP1 BMP3 CKB RSPO3 PLK2 TCF4 STK32B NKX3-2 SALL1 TFAP2C EPB41L3 VWC2 IRX5 SLITRK5 TRIM58 DLX4 ASTN1 KCNJ3 NRP2 TYRO3 HLF CRMP1 RAX BIRC7 GRM7 PADI2 OSBP2 HIF3A FHL2 BARX2 SLC27A6 SLIT3 SLIT2 RGS22 CR2 IRS2 GABRA2 ERBB4 CPLX2 DENND2A CNTN5 BEGAIN FABP3 LRRC7 EPHA6 PPM1E CA10 C1S ST6GAL2 SLC30A2 ASIC2 NRXN3 ZNF665 EDNRB GRIA4 SLITRK3
Column: 13148_2025_1821_MOESM3_ESM.xlsx-Age-Associated_DMRs-Unnamed_13

Genes (190): SLC1A7 VPS16 TRAPPC9 GNAS TNNI2 SPATA20 SERPINA1 MUC2 DHX30 MUC5B SACK1F MEGF6 WNT3A RECQL5 GPAM SLC16A3 AKT1 TP53I11 GRM2 KLHL25 INS-IGF2 TCIRG1 SIAH1 ANO9 HIC1 LSP1 SYT8 FBRSL1 MCAM E4F1 BIRC7 TMC8 CD81 SEPTIN5 EHMT2 NXPH3 AMH BEGAIN KCNQ1 FHL2 OSBPL5 CNKSR1 CSF2 TSNARE1 ANAPC2 RAP1GAP2 TTC38 BRD4 KDM6B MYL3 ADGRG6 SMIM1 SLC22A31 DLGAP2 SPI1 AIFM3 FOXI2 NWD1 MAP3K6 GUK1 DGAT1 STK25 HIVEP3 ARHGEF16 DNHD1 UBXN10 RBP3 KIAA0930 LDB3 WRAP73 SNRNP35 CYP26A1 ENO3 ZBTB17 TNXB LIMK1 GRIFIN TSSC4 MGST1 GSE1 ASPG TAMALIN PNLDC1 RBFOX3 MYOM3 ARFRP1 DOK7 LDHD ABTB3 SORBS3 APBB1 NEURL3 MAB21L4 GATD3 TMEM184A RIMBP2 IRF6 AIRE RERE CALCB PTPN6 MAP2K3 CCNL2 C1S HHIPL1 TMEM121 NME3 FREY1 BRSK2 MYL5 PARD6A THNSL2 HIF3A CRIP2 EPHB6 CAST ADM GPC1 ANO1 INF2 TH MIB2 CPNE6 CLIP1 POU6F1 ZBTB22 FXYD6 TNNT3 GRB10 TRIM29 SLC12A7 ADCY8 PHF14 RUNX3 HCRTR1 JUP OGFOD3 FAM20C UNC5A CCDC85C MUC5AC MMP11 PLEKHG5 RASA3 CLN6 EVC2 ARC CORO1B MRPS18B B4GALT2 OSR1 DRG2 SGSM3 BCAR1 JPH3 HGFAC LZTR1 MAP3K11 SH3BP1 TNFAIP2 CARS2 DMTN SEPTIN9 B3GALT4 CLDN5 MEST ELL2 CELSR3 OSBP2 WDR90 MAD1L1 TBX1 ENTPD8 DIO3 CTSB DUSP8 WT1 OBSCN NLGN2 GFI1 COL9A3 TSPAN4 RNF207 IQANK1 PC NECTIN4 ZNRF3 PLXND1 TYRO3 GPR148
Column: 13148_2025_1821_MOESM3_ESM.xlsx-Timepoint-Associated_DMRs-Unnamed_13

Paper: PMC11796210
